Gene lists read by software from the paper's tables and supplementary files (Rummagene). Names were converted to human gene symbols, whatever the organism studied; row order is not kept.

Genes (91): NFIA, SLC4A4, KREMEN1, NTM, MCTP2, ADGRL4, ECE1, ZNF385D, TGFBR2, POC1B, DMD, IGFBP7, EDN3, MGST1, FRMD3, GRM7, DPP6, SHISA9, DPP10, NLGN3, SPRY2, GBE1, PPP1R3B, KCNJ2, CHAC2, L3MBTL4, BMPR1B, B3GALT2, ETV3, LRRTM2, ITPKB, MAML3, ENTREP2, TMTC2, CDH8, TENM1, SMOC2, SNTB1, PODXL, GABRB2, ADAMTS1, SPARCL1, ARAP2, DPYD, GAP43, ST8SIA2, GRIN2B, FOXP1, KHDRBS3, WWC2, LRIG1, TMEM132E, HS3ST1, SORL1, TENM2, TIMP4, PRDM1, CRH, MEF2C, UTRN, CYTH1, XYLT1, EEA1, IFI44, LIMCH1, CNTN6, GYG2, ZIC3, ENC1, ABCC1, FOXN3, MAST4, NRG2, PTGR1, RASSF8, MYOF, GAB1, CHST2, FAM81A, SMYD3, SOX9, ACTN2, CBLN4, SRPX, ASS1, SDK1, CCL2, GALNT18, PACRG, MTSS1, MREG
Column: supp_29.20.2081_SuppTable_3.xlsx-RNA_ChIP-seq_GO-RNA-ChIPseq_overlap
Caption: Supplemental Material

Genes (26): ANKRD29, PKP2, CALB2, KCNJ3, NRXN1, FGF12, TTC39B, HSPA12A, RASGRF2, PLCXD2, GNAI1, CBLN4, EFR3A, ADARB2, CRH, PPM1L, SLC17A6, ID2, VSTM2A, PCDH20, LINGO2, VSNL1, GNG4, BHLHE22, CRTAC1, NRP2
Column: supp_29.20.2081_SuppTable_2.xlsx-Foxp1_STR_overlap-Supplemental_Table_2_Overlaps_between_Foxp1_and_Foxp2_STR_target_genes_and_genes_enriched_in_D1_and_D2_MSNs
Caption: Supplemental Material

Genes (10): PRKAR2A, ATP1B1, NALF1, TAFA2, HTR7, RALYL, HSPA1A, NTNG1, UNC5D, NELL1
Column: supp_29.20.2081_SuppTable_2.xlsx-Foxp1_STR_overlap-Unnamed_1
Caption: Supplemental Material

Genes (8): AMZ1, FANCB, NEK2, SEC14L1, DDIT4L, OTULINL, RYR1, DMKN
Column: supp_29.20.2081_SuppTable_2.xlsx-Foxp1_STR_overlap-Unnamed_2
Caption: Supplemental Material

Genes (19): GNB5, PMEPA1, KCNK2, HPCA, HRH3, KCNIP2, GPX6, NR4A1, NGEF, KLHL1, RCN1, SYT6, NUCB2, VRK1, DBP, DACH1, GPRIN3, ARG2, RHOBTB2
Column: supp_29.20.2081_SuppTable_2.xlsx-Foxp1_STR_overlap-Unnamed_3
Caption: Supplemental Material

Genes (43): PAK5, CMBL, GNG2, SH3GL2, DSP, NR4A2, NEUROD6, CPLX3, C1QL3, RAI14, EFR3A, FHL2, PRDM8, DDHD1, NAPB, USP14, ATL3, CBLN1, PSMB10, NCALD, ZFPM2, PPP1R12B, RTN4RL2, SFXN1, TBR1, NRG3, PRSS12, SATB2, ZNF318, NEUROD2, NRN1, NRXN1, CCK, SCYL3, EBF1, VSNL1, RSPO2, MAPK11, MYH3, EYA1, VIP, KCNJ3, OLFM1
Column: supp_29.20.2081_SuppTable_2.xlsx-Foxp2_STR_overlap-Supplemental_Table_2_Overlaps_between_Foxp1_and_Foxp2_STR_target_genes_and_genes_enriched_in_D1_and_D2_MSNs
Caption: Supplemental Material

Genes (15): SLITRK6, TMSB4X, CDC14A, NCAPH2, ANKRD12, RABGAP1L, ADK, PDCD4, SMPD4, ERLEC1, TAOK3, ZCCHC7, QKI, CNIH3, ANTKMT
Column: supp_29.20.2081_SuppTable_2.xlsx-Foxp2_STR_overlap-Unnamed_1
Caption: Supplemental Material

Genes (15): CACNG1, RYR1, RPS6KA5, IGFBP4, FOXP2, GPR26, NCAM2, SEC14L1, CASP3, RASSF3, KCNS2, ARHGAP29, PCDH20, FZD3, GEMIN5
Column: supp_29.20.2081_SuppTable_2.xlsx-Foxp2_STR_overlap-Unnamed_2
Caption: Supplemental Material

Genes (18): CLASP2, FST, SYNPO2, RIOK1, DGCR6, MYH14, RIT2, FASTKD4, PLXDC1, SLC1A1, ID4, GPR6, RPS9, ZHX3, FAM20C, SLC41A1, TCF3, NTNG1
Column: supp_29.20.2081_SuppTable_2.xlsx-Foxp2_STR_overlap-Unnamed_3
Caption: Supplemental Material

Paper: PMC4617974
